Paper: PMC9422537
Source: Rummagene, which extracts columns of genes from supplementary tables. Genes are given as human symbols even where the study used another organism, and not in the table's order.

Column: main.nxml--Mediator
Caption: Control Group, only IL-1β was differently expressed, presenting higher levels in the medullary zone (**Table 2**)  Comparison between values of inflammatory mediators in the cortical and medullary zone of palatine tonsils of the Control Group, expressed in pg/mLIL-1ßIL-4IL-6IL-8IL-10IL-15TNF-αCRPα1-GP
Genes (5): CRP, IL4, IL6, IL10, IL15
